Paper: PMC12320510
Gene lists read by software from the paper's tables and supplementary files (Rummagene). Names were converted to human gene symbols, whatever the organism studied; row order is not kept.

Column: v1.xml-Table_1-Gene
Genes (10): DDHD2 DTX1 DTX2 DTX4 HUWE1 PARP11 PARP12 PARP14 RNF146 TRIP12
